Paper: PMC7201086
Source: Rummagene, which extracts columns of genes from supplementary tables. Genes are given as human symbols even where the study used another organism, and not in the table's order.

Column: fcvm-07-00062.nxml--Inflammatory_factor
Caption: AF (57). A list of possible inflammatory factors correlated with AF is presented in (**Table 1**)  A list of possible inflammatory markers associated with AFCRPMCP-1NLRP3 inflammasomeTNF-αIL-1IL-2IL-6IL-8IL-18
Genes (6): IL2, IL1B, CRP, IL6, CCL2, IL18
